Paper: PMC13790345
Gene lists read by software from the paper's tables and supplementary files (Rummagene). Names were converted to human gene symbols, whatever the organism studied; row order is not kept.

Column: sj-xlsx-1-cix-10.1177_11769351261503197.xlsx-miRNA-mRNA-Target_gene
Genes (163): IGF1R MAD2L1 FOXO1 BAX ZEB1 TMPO SMAD1 CCND2 PMP22 ITGAV NFKB1 FASN CYP19A1 APLN IGF2BP1 C1GALT1 SHC4 ANLN E2F2 PGRMC1 CBL TP53INP1 MPL HIF1A YTHDF1 BMPR1A SMAD7 AKT3 CCND1 SIRT1 ACTN4 TPD52 OIP5 THRB ADGRL4 FGFR3 CTNND1 SMARCA4 CDK4 ITPR1 PIK3R1 ATF6 PTCH1 SMAD3 ABCF2 CCNJ MRTFA PIAS1 CDK6 CCNE1 E2F5 NOTCH1 PLAG1 TOB1 PIK3CA IL6ST CCNF DOCK3 CCNB1 HMGA2 ACVR2A MARK1 CCL5 FGF2 CHEK1 IL6 RAC1 PDE4D MYB SMAD2 TACC3 CADM1 CIT CDC25A E2F1 MCL1 EZH2 KDM6A ABL2 MAP2K1 HMGCS2 KRAS HLF SOX9 SOCS2 CXCR4 ITGB3 SOCS6 CASP3 FBN1 BFAR BLVRA IGF1 ACTC1 BCL2 WEE1 HDGF HOXA9 NOB1 CTNNB1 SPI1 TCF4 MYC CUL2 EHHADH NFE2L2 ATP7A RHOT1 CDX2 NFIA FAM162A ISG20 CCND3 RAP1B OLFM4 NRAS SOCS4 PIM1 NCOA3 BTK ELAVL4 OGT TUSC2 CLDN1 SNX6 SULT2A1 ZHX2 KDM5B ARHGAP5 ROCK2 SRI ULK1 DVL1 EDN1 APLNR FOS PBX3 PTEN TGFB1 SOCS1 NR5A2 PAX3 MAFB IL13 HAT1 HRAS TGFBR3 MET SIAH1 JUN NUAK1 NFAT5 USP9X CALD1 TMEM87A ABCC1 PDCD10 CDC14A TGFBR2 KIF23 PPP1R15B DNMT1 FGFR1

Column: sj-xlsx-1-cix-10.1177_11769351261503197.xlsx-miRNA-target_module_genes-Module_gene; sj-xlsx-1-cix-10.1177_11769351261503197.xlsx-ceRNA_network-miRNA; sj-xlsx-1-cix-10.1177_11769351261503197.xlsx-Quantitative_network_properties-Genes
Genes (53): CCND1 APLN JUN CCND2 CDK4 FOXO1 CTNNB1 ZEB1 CHEK1 ANLN SIRT1 TGFB1 HRAS NFKB1 CCNB1 HMGA2 TGFBR2 CDK6 ACTC1 IL6 EDN1 SMAD3 FOS PIK3R1 FGF2 NFE2L2 SOCS1 KRAS IGF1R HIF1A SOX9 MYC CCNE1 EZH2 TMPO E2F1 SMAD2 MCL1 PTEN CASP3 CCND3 NOTCH1 CDC25A PIK3CA FGFR1 MET NRAS SMAD7 DNMT1 MAP2K1 CXCR4 BCL2 CCL5

Column: sj-xlsx-1-cix-10.1177_11769351261503197.xlsx-Driver_genes_of_colorectal_canc-Unnamed_1
Genes (149): MYH1 PITRM1 RIN1 FLNC PDLIM5 DHX37 FLNB INSR TECPR1 HCLS1 COL6A6 PDZRN3 UBR4 MYH7 HERC1 PGM2 KRT1 ARHGEF40 LRTM3 HLA-A CIMAP1D ARAP3 LAMA3 PPP2R1A HNRNPA1L2 MAP4K4 MYO1G ZNF681 TNS3 MKI67 APC TSC2 RANBP2 ZNF695 ZMYND8 CAPG KCNH7 GRIN2D PIK3CA ATP1A1 PTEN BCL9L ZNF665 ANLN TTN STYK1 ANKRD50 KRT13 BARD1 ABL2 MORC2 ZNF519 CNN2 MUC16 CORIN EIF2AK4 PCLO NEIL3 PRIM2 KCNJ12 FANCA ABCC5 PHIP PABPC3 TTC28 ARHGEF12 PGM2L1 LOXL4 ASAH1 KDM4C SPTB DLG5 MMP16 EPHA1 CAP1 AHCTF1 FMN2 ARHGAP39 TLR10 CHST11 ARHGEF5 ZNF8 ZNF28 EPHB4 RBM46 DNAH2 HLA-DQA2 ZNF534 CDT1 ZNF93 NCOR1 CELSR3 RNF20 KRAS COL27A1 ZC3H18 SPEG FLG MAP3K15 PPP2R5D GRIN2B AKAP8L MYH9 AQP7 PCDH1 MYH13 MYH2 MMP2 OBSCN TP53 CD109 PPP5C CLTCL1 PLCH1 ATP13A1 ZNF91 PRKCA CD28 OTOF ACTR3 SIX6 MUC5AC MYSM1 USP11 NCAPD2 CDK12 HACE1 ANK3 NANS LMNB2 WDR36 DOCK8 TNFRSF10A LRRK2 GIMAP2 PRKDC GATA3 PCDHA8 GMIP MCC A2ML1 ZNF319 KRT24 EHBP1L1 MOCOS KIAA1217 ERRFI1 ZNF419 PLEC
